Paper: PMC12025036
Gene lists read by software from the paper's tables and supplementary files (Rummagene). Names were converted to human gene symbols, whatever the organism studied; row order is not kept.

Column: biomolecules-15-00523.nxml-Table_1-Genes
Genes (5): GAPDH, IL6, MMP2, MMP9, VEGFA
